Source: Rummagene, which extracts columns of genes from supplementary tables. Genes are given as human symbols even where the study used another organism, and not in the table's order.

Genes (39): BATF, BTLA, CD160, CD244, CD274, CD276, CD40, CEACAM1, CTLA4, CXCR5, EOMES, FOXO1, FOXP3, GRB2, HAVCR2, ICOS, IDO1, IL10, IRF4, LAG3, MKI67, NFATC1, NFATC2IP, NFATC3, NFATC4, NFKB1, NFKB2, PDCD1, PLCG1, PLCG2, PRDM1, SATB1, TCF7, TGFB1, TIGIT, TNFRSF14, TNFRSF9, TOX, YY1
Column: DataSheet1.XLSX-Sheet1-Gene
Caption: Click here for additional data file

Paper: PMC8299942
